Gene lists read by software from the paper's tables and supplementary files (Rummagene). Names were converted to human gene symbols, whatever the organism studied; row order is not kept.

Genes (5): SNX3 VPS29 VPS35 SNX1 VPS26A
Column: v1.xml-Table_1-gene

Genes (5): SORCS1 SORCS3 SORCS2 SORL1 SORT1
Column: v1.xml-Table_2-gene

Paper: PMC4363161
